Paper: PMC13751310
Gene lists read by software from the paper's tables and supplementary files (Rummagene). Names were converted to human gene symbols, whatever the organism studied; row order is not kept.

Column: 41587_2025_2881_MOESM3_ESM.xlsx-SupplementalTable1-RBP
Genes (35): EFTUD2 FUS SRSF5 QKI SF1 PCBP2 HNRNPH1 FMR1 HNRNPD DAZAP1 HNRNPK HNRNPA2B1 MATR3 KHDRBS1 HNRNPA1 SRSF1 SRSF7 MBNL1 HNRNPC ZRANB2 SFPQ RBFOX2 HNRNPF SRSF9 PTBP1 KHSRP TIA1 RBM47 TARDBP SRSF3 PUF60 TRA2A PCBP1 HNRNPL U2AF2

Column: 41587_2025_2881_MOESM7_ESM.xlsx-siRNA-Target_RBP; 41587_2025_2881_MOESM7_ESM.xlsx-Primary_antibodies-Target; 41587_2025_2881_MOESM7_ESM.xlsx-Minigene_reporter_exonic_sequen-Unnamed_7; 41587_2025_2881_MOESM10_ESM.xlsx-D-RBP_KD_target
Genes (5): PCBP1 DAZAP1 QKI RBFOX2 HNRNPC

Column: 41587_2025_2881_MOESM7_ESM.xlsx-Minigene_reporter_exonic_sequen-Supplemental_Table_5; 41587_2025_2881_MOESM10_ESM.xlsx-D-Exon_target_gene
Genes (5): HNRNPC MBNL1 NF2 SELENBP1 EPB41

Column: 41587_2025_2881_MOESM8_ESM.xlsx-B-RBP; 41587_2025_2881_MOESM9_ESM.xlsx-F-RBP
Genes (14): PTBP1 HNRNPK HNRNPC HNRNPL MATR3 SRSF5 SRSF1 PUF60 QKI SF1 PCBP1 RBFOX2 DAZAP1 U2AF2

Column: 41587_2025_2881_MOESM9_ESM.xlsx-E-RBP; 41587_2025_2881_MOESM16_ESM.xlsx-H-RBP
Genes (11): RBFOX2 U2AF2 SRSF1 HNRNPK QKI MATR3 SRSF7 HNRNPL HNRNPC PTBP1 PCBP1

Column: 41587_2025_2881_MOESM10_ESM.xlsx-EF-Unnamed_0
Genes (17): HNRNPC HNRNPF HNRNPL U2AF2 PUF60 PCBP1 SRSF1 HNRNPA2B1 RBFOX2 SRSF7 SRSF3 PTBP1 QKI HNRNPK MATR3 HNRNPH1 DAZAP1

Column: 41587_2025_2881_MOESM10_ESM.xlsx-GH-Unnamed_0
Genes (16): HNRNPK MATR3 PCBP1 HNRNPL HNRNPH1 RBFOX2 QKI HNRNPF HNRNPA2B1 SRSF7 DAZAP1 SRSF1 HNRNPC PUF60 PTBP1 U2AF2

Column: 41587_2025_2881_MOESM11_ESM.xlsx-I_RbfoxQkiTargetGeneForegroundS-ENSG00000196535
Genes (18): MPRIP PRPF40A AKAP11 ARHGAP17 NADK2 ZNF267 DOCK6 UTRN RALGAPA1 NF2 UAP1 MICAL3 MYO9B CSNK1G3 NDEL1 CLTC EPB41L1 DIAPH1

Column: 41587_2025_2881_MOESM12_ESM.xlsx-F-Unnamed_0
Genes (15): HNRNPL SRSF7 PCBP1 SRSF1 HNRNPH1 HNRNPC RBFOX2 MATR3 DAZAP1 QKI PUF60 PTBP1 U2AF2 HNRNPK HNRNPF

Column: 41587_2025_2881_MOESM14_ESM.xlsx-J-RBP
Genes (33): SFPQ TRA2A ZRANB2 HNRNPL PUF60 EFTUD2 KHSRP RBM47 MATR3 HNRNPA2B1 QKI KHDRBS1 TARDBP SRSF3 SF1 RBFOX2 TIA1 HNRNPC PTBP1 HNRNPF DAZAP1 MBNL1 U2AF2 FMR1 SRSF9 SRSF5 PCBP2 HNRNPD PCBP1 HNRNPK SRSF1 FUS HNRNPA1

Column: 41587_2025_2881_MOESM16_ESM.xlsx-I-geneSymbol
Genes (416): EDC3 ARSL CCNL2 MCM3 ATF2 SEC31A SEC63 TAF15 UBE2V2 HPX CERS5 NEK4 UGP2 ARIH2 KIZ ZNF3 DMD PTOV1 PIGF ARID4B TRA2A CDKAL1 LEPROT PRRC2C ANAPC11 NDUFB1 SDF2 CIAO2A CHID1 RHBG SLC38A3 TFPI MTO1 PTPRK ELP2 SCCPDH ABI2 UGGT2 MAP4K4 MBNL3 ASPSCR1 SHLD2 NUMB COQ2 SLC9B2 MYH10 KAT6A SCAMP1 HMOX2 GAPVD1 HNRNPC PHAF1 NOSIP HNRNPF GAS2L3 DNAJC8 NUDT7 RRN3 LTAP1 NDUFS2 BIRC5 RAB5C NUP153 POLR2F ARPP19 RNASE4 ARL6IP6 RPE SYNJ2BP ETNK1 ZNF195 AP2A2 DAP3 SPOP GTF2I LRRC42 DPP3 TMEM50B GPS1 ALG8 ACSS2 SHC1 PRPSAP2 ASPH ANKRD46 BECN1 SYPL1 ATL2 AFDN TMEM94 RBM39 SLC3A2 RBIS TMEM165 HSD17B4 AP3M1 DTWD1 RCN2 AKAP8 BRD7 SLC25A46 CHEK2 FBXL12 REPS1 IDS NEDD8-MDP1 CALCOCO2 CLK4 PRKRA NPLOC4 PLOD2 RARS2 TIAL1 GOLGB1 UBR5 DGCR2 PHF14 SFXN2 WASHC3 APMAP VEZT CD55 RPS6KB1 SAA4 BCKDHB GK MDM2 TMEM68 POM121C UBE2D3 ALDOA USB1 C1GALT1 HMGN1 LRR1 FYN CCAR1 CHST15 SNX4 GLOD4 NIPSNAP2 IP6K2 PLEKHM2 SERPINB1 ARID1B RFC1 GPR35 SLC35D2 EIF3G LSR SDHC ZMYND8 ERMP1 SGCE DUSP3 TMEM230 BRAF ZC3H7A CCNDBP1 EVI5 SF3B1 SNRNP40 PLS3 N4BP2L2 PPIA RBM25 DDX17 UBE2G2 TTC3 NDUFAF6 DHRS12 TJP1 FANCA HINT1 STX16 INTS4 ACOX1 PASK SDHAF2 BTG3 PRKAA1 SNX1 BLVRA PLSCR1 SLC43A1 TARDBP KCTD7 TCF7L2 TMEM263 ZNF655 ZFC3H1 PRODH2 NSUN2 TTC23 LGR5 ACAD10 C4BPA CRYL1 CARHSP1 STAU1 U2AF1 NOL8 YAP1 NDUFA12 PUM2 MAP3K4 SNRPA1 DCAF8 STARD3 PCBD2 SRP9 GANAB STK11 PLS1 SREK1 COX7B BRD8 NAP1L4 SPG7 EIF2B5 CCT6A SLC66A2 NSDHL MAN2C1 C4BPB GGA3 ZNF706 FXR1 P4HA1 ARPIN-AP3S2 DYM CNOT2 HMGCS1 TRPC1 SLC25A36 FBXO31 PRPF3 KIAA0232 EPB41L2 GEMIN6 NDE1 PRR11 FAM3A CEP20 PPT1 PRMT7 FNDC3B NCOA3 RBX1 UQCC2 TTYH3 RAP1A ZNF146 CTSB TCF3 ASXL1 ATP5MJ ANKRD10 LGALS8 EIF3E CD164 VEGFA UBA52 DRAM1 ZFAND3 WDR59 CHCHD4 TKFC CES3 DUSP22 NSUN3 KTN1 TRIP12 MAPK14 MARK2 DOLPP1 POLR1B AGL MRPL52 COX4I1 THOC2 CNOT1 ZFYVE21 PGPEP1 CFDP1 HAUS2 ACSL3 COX17 SAR1B LUC7L ZNF189 FANCI NFS1 ANGEL1 CENPK HNRNPA2B1 MLH1 ZDHHC17 CPNE3 LNPK CA5A SLC25A40 PPIL3 SAP30L AAMDC U2AF1L4 APLP2 CASP3 EI24 TSPAN4 SNRPN ADARB1 MAPKAPK5 TFB1M BOD1L1 MARCHF7 LCAT RPN2 RWDD1 TKT ANXA7 DDX11 ATG13 ADGRL2 COQ3 ACSM3 RNF4 CAMK2G SACM1L EIF2D MARK3 RAD51 MAPK9 SANBR MTIF2 UCHL5 CNOT9 NFRKB CCNC ADNP PSPH PPP1R26 MAP2K2 SCAMP5 UHRF2 UBE2B HLCS MAP7D2 MPRIP SNU13 ENC1 MTMR2 BPHL NDEL1 ENPP3 UQCC1 COPS7B EXOC4 FUBP1 RPLP2 CHCHD7 TXNRD1 TCERG1 MRPL48 WDR27 NPRL3 COPS3 SCAF11 SINHCAF DPM1 SRPK1 NUP50 POT1 TTC38 NOL10 POM121 ZNF350 MIER2 CCNYL1 TM2D1 TAF2 DDIAS ZNF384 VCAN MANBAL CPSF1 KHK MVD NINL ECT2 PBXIP1 TMEM70 SMOX AKAP8L BRD1 CIZ1 TRMU RCC1 CNNM2 IPO7 PRMT2 NSMCE4A TAFA5 PDK1 POLR2D AKAP10 ETFA CEACAM1 ANKRD17 WSB1 RBM26 SIN3A D2HGDH SFXN1 PPIP5K2 ITCH

Column: 41587_2025_2881_MOESM19_ESM.xlsx-D-Unnamed_0
Genes (11): SRSF1 HNRNPC U2AF2 HNRNPK PCBP1 MATR3 PTBP1 HNRNPL QKI RBFOX2 DAZAP1
